Paper: PMC13677723
Gene lists read by software from the paper's tables and supplementary files (Rummagene). Names were converted to human gene symbols, whatever the organism studied; row order is not kept.

Column: 41467_2026_77901_MOESM4_ESM.xlsx-Fig_5B-ChIP; 41467_2026_77901_MOESM4_ESM.xlsx-Fig_5C-ChIP
Genes (7): ARHGEF12, GLI1, MDM2, PEX14, TSC22D2, WBP11, ZC3H18
